Paper: PMC5500850
Gene lists read by software from the paper's tables and supplementary files (Rummagene). Names were converted to human gene symbols, whatever the organism studied; row order is not kept.

Column: ncomms15932-s6.xlsx-Sheet1-Unnamed_4
Caption: Supplementary Data 5
Genes (95): AR ATF2 ATF3 ATF7 BAG1 BCL3 BCL6 BRCA1 CCNE1 CDKN2A CEBPA CEBPB CHUK CREB1 CREBBP CREM CTNNB1 CYLD DACH1 E2F1 E2F3 EGR1 ELK1 EP300 ESR1 ESR2 FOS FOSL1 FOXO1 FOXO3 GRIP1 HDAC1 HDAC3 HIF1A HMGB1 HNF4A HTT ID3 IRF1 IRF2 IRF3 IRF5 JUN JUNB KDM5B MRTFA MUC1 MYC MYOD1 NAB2 NCOA2 NCOA3 NCOR2 NFKB1 NFKB2 NFKBIA NFKBIB NOTCH1 NR3C1 NUPR1 PAX3 PGR PIAS1 PML PPARA PPARG PRKCB RARB RB1 RBL1 RBL2 REL RELA RUVBL1 SMAD2 SMAD3 SMAD4 SMAD7 SMARCA4 SOX9 SP1 SRF STAT1 STAT2 STAT3 STAT5A TBP TCF4 TFDP1 TP53 TP63 TP73 TRIB3 VHL YY1

Column: ncomms15932-s3.xlsx-Sheet1-Unnamed_1
Caption: Supplementary Data 2
Genes (198): ADNP AKAP10 AMD1 ARHGEF7 ARID4B ARID5B ARIH1 ATP2B1 BACH1 BAG3 BAG5 BAZ2B BCL10 BCL6 BCL7B BIRC3 BRD1 BTAF1 BTG1 BTN2A1 CARS1 CCN1 CCNL1 CD55 CDC42EP2 CENPA CENPC CETN3 CHD9 CHKA CLK1 CLK3 CLK4 CNOT2 COIL CRKL CSTF1 DDIT3 DLX2 DMTF1 DNAJA1 DUSP1 DUSP4 EFNA1 EGR1 EIF1AX ELF1 ELF4 EPAS1 EPHA2 EZH2 FBXL5 FBXO9 FEM1C FHL2 FNBP4 FOS FOSB FOSL1 FOXJ3 FSTL3 GADD45A GEM GINS2 GTF2E1 HBEGF HEXIM1 HSF2 HSPA4L IER2 IER5 INTS6 IRS2 JMJD1C JUN JUND KBTBD2 KIF2A KLF10 KLF2 KLF5 KLF6 KLHL9 LRP8 MAFF MAFG MAP1LC3B MCM3 MCM5 MCM7 MKLN1 MORC3 MTF2 MTMR4 MYC NCK1 NCOA3 NEDD9 NEU1 NFIL3 NFKB2 NFKBIA NFKBIE NFYA NGDN NPAT NR4A1 NR4A2 NUP153 NUP58 PDGFA PGS1 PITX2 PMAIP1 PNRC1 PNRC2 POGZ POLD3 POU2F1 PPAT PPM1A PPP1R15A PRKRIP1 PRNP PRPF3 PSPC1 PTPN3 RABGGTB RANBP6 RBM15 RBM39 RBM4B RBM5 REL RELB RFC3 RFC4 RGS3 RIC8B RIPK2 RLF RNF113A RPA1 RPP38 RYBP SCYL3 SEC31A SERPINH1 SLC25A12 SLC38A2 SLC3A2 SOS1 SRF STARD13 STAT3 STK17B STX3 SUPT20H TAF5 TBC1D31 TCF21 TENT4A THUMPD1 THUMPD2 TIA1 TIPARP TLK2 TMCC1 TNFAIP3 TNFAIP6 TSC22D1 TUT7 UBE2H UBE2M WEE1 YTHDC1 ZBTB14 ZBTB24 ZBTB35 ZBTB5 ZCCHC8 ZNF107 ZNF14 ZNF180 ZNF195 ZNF217 ZNF23 ZNF239 ZNF263 ZNF274 ZNF281 ZNF292 ZNF3 ZNF432 ZNF44 ZNF45 ZNF451 ZSCAN16

Column: ncomms15932-s3.xlsx-Sheet1-Unnamed_2
Caption: Supplementary Data 2
Genes (198): ABCC10 ABHD14A ADCY9 ADM AHCY AMOTL2 ARID4B ASNS AURKA B4GALT7 BAZ2B BCL10 BICD1 BIRC3 BLTP2 BLZF1 BNIP1 CAPN1 CBX5 CCN1 CDKN1B CENPC CHKA CHST3 CHST7 CKAP4 CLIC1 CLK1 CNOT8 CPOX CSTF2T CTDSP2 CTSH CYP1B1 CYP27B1 DLX2 DNAJB1 DNMBP DUSP1 DUSP10 DUT E2F3 EED EHD1 EIF2B5 ELF3 EP300 ERCC5 EZH2 F3 FADS1 FBXL5 FBXO38 FKBP4 FNBP4 FOXJ3 GADD45A GAL GET3 GLB1 GNL2 GRB7 GRHL2 GTF2B GZMB H2AC6 H2AZ2 IARS1 ICAM1 ID2 ID3 IDH1 IFI30 IGFBP2 IL1RAP IMPA2 INTS6 ISG20 ITGA2 JRK JUN KIF18A KIN KLF10 KLF6 KLF7 KMT5B LIMS1 LRP8 MAGED1 MAP2K3 MAP2K4 MAP3K14 MAPK6 MATN2 MCM3 MCM6 MEIS1 MGMT MKLN1 MORC3 MTHFD1 MTHFD2 MYBL1 MYCBP MYD88 NCK1 NDST1 NDST3 NDUFA9 NDUFB7 NEDD9 NEMF NFIB NFKB1 NFKBIE NISCH NUDT1 NUP210 ORC1 PAPOLA PDIA4 PER1 PEX1 PGS1 PHB1 PIR PLAU PML POLR3F PPIG PPP1R12A PPP1R15A PRDX4 PRKAB1 PRKRIP1 PRPF38B PRR3 PSPC1 PUM3 PYCR1 RAB27A RBBP6 RBM15B RBM5 RCHY1 RGS2 RPA3 RPN2 RYBP SAMHD1 SCAF8 SCYL3 SERPINB1 SETDB1 SLTM SMCHD1 SNAPC1 SOCS2 SREK1 STIL SUOX SUPT20H TBC1D31 TBX3 TCP1 TFAP2C TFE3 TFRC TGFB3 THUMPD2 TIMP1 TLK2 TMEM97 TNFAIP3 TNFRSF12A TOP1 TSC22D1 TSC22D3 TUBB TUFT1 TUT7 UBE2L3 UCHL3 USP9X UST VRK1 WASHC4 YTHDC1 ZBTB24 ZBTB35 ZC3HAV1 ZCCHC8 ZFP36 ZFX ZNF212 ZNF217 ZNF44

Column: ncomms15932-s3.xlsx-Sheet1-Unnamed_3
Caption: Supplementary Data 2
Genes (219): ABCC1 ACTG1 ADORA2B AGTPBP1 AHR AKAP10 ALAD ARIH1 ATP1A1 AZIN1 BAG3 BAMBI BAZ1A BCL10 BCL2L11 BCL3 BIRC3 BMAL1 BRCA2 BTG1 BTN2A1 BTN3A3 CASP1 CCL11 CCL4 CCL7 CCN1 CCNL1 CCNT2 CD83 CD9 CDH2 CEBPB CENPC CHAC1 CHD1 CLK1 CLK4 CNOT2 COL15A1 COL6A1 CREB5 CREM CX3CR1 CXCL1 CXCL8 DAAM1 DLX2 DPP8 DUSP1 DUSP6 DUSP8 EED EGFR EGR1 EGR3 EHD1 ELF1 ERCC1 ETS2 FAM53C FBXO38 FNBP4 FOS FOSB FSCN1 FTH1 GABARAPL1 GABARAPL2 GALNT3 GBP1 GEM GLRX GTF2B HBEGF HIVEP1 HLA-A HLA-B HLA-C HLA-E ID2 ID3 IER2 IER3 IFI16 IFIH1 IGFBP2 IGFBP3 IGFBP7 IKBKE IL15 IL1B IL1RAP IL7R ING3 INTS6 IRF1 IRF7 JRK JUNB KIF18A KIN KLF10 KLF6 KMT5B KRT10 LAMP3 LCP2 LYN MAFF MAP2K3 MAP3K14 MICAL2 MORC3 MTHFD2 MTHFD2L MX2 NBN NCOA3 NFE2L2 NFIL3 NFKB1 NFKB2 NFKBIA NFKBIE NOC3L NR4A1 NR4A2 NR4A3 NRBF2 NUP58 OLR1 OTUD3 PALM2AKAP2 PDGFA PDLIM7 PELI1 PHF1 PLAU PLAUR PMAIP1 PNRC1 PPP1R12A PPP1R15A PPP1R16B PPP2R2A PRKRIP1 PRPF3 PSPC1 PTGS2 PTN PTPRE PTTG1 PTX3 RABGAP1L RABL3 RAC2 RBCK1 RBM15 RBM38 RBM39 RBM5 REL RELB RIPK2 RLF RNF111 RRAD RYBP SDC4 SEC24A SFPQ SIAH2 SLC20A1 SLC25A6 SLTM SOD1 SOS1 SPTBN1 SRP54 SRPRA STC2 SUPT20H TAF2 TAP1 TAPBP TBC1D31 TBK1 TFEC THUMPD2 TIPARP TLK2 TLR2 TNF TNFAIP3 TNFAIP6 TNFRSF1B TRADD TRAF3 TRIB1 TUFT1 TUT7 TXNIP UBC UPP1 USP12 WAC WEE1 XPC YY1AP1 ZCCHC10 ZFP36 ZNF107 ZNF136 ZNF180 ZNF195 ZNF23 ZNF267 ZNF45

Column: ncomms15932-s3.xlsx-Sheet1-Unnamed_4
Caption: Supplementary Data 2
Genes (461): ABI2 ADM AFG2B AGTPBP1 AKAP10 AMD1 ANAPC13 ANXA2 ARG2 ARHGAP29 ARHGEF9 ARID4B ARIH1 ASNS ATF2 ATF5 ATP2B1 BACH1 BAG3 BAMBI BAZ2A BAZ2B BCAR3 BCL10 BCL6 BCL7B BMAL1 BNIP1 BRD2 BSG BTF3 BTG1 BTG2 BTN2A1 BUB3 C2CD5 CAB39 CALU CAP2 CAPN1 CARS1 CASP3 CCDC6 CCN1 CCN2 CCNL1 CCNT2 CD55 CDC27 CDC42EP4 CDKN1A CDR2 CEBPB CEBPG CENPC CEP43 CETN3 CFLAR CHAC1 CHKA CHUK CLDN4 CLK1 CLK3 CLK4 CLTB CNOT4 CNOT8 COL19A1 COX7A2 CPEB3 CREM CSNK1D CSRP1 CXCR4 CYP1B1 CYP27B1 CYP2J2 DAAM1 DCLRE1C DCTN6 DDIT4 DIXDC1 DLX2 DMTF1 DNAJB1 DNAJB4 DNAJB5 DNAJB6 DNAJB9 DNAJC6 DR1 DTNA DUSP1 DUSP10 DUSP4 DUSP8 DYNLL1 E2F1 E2F3 E2F4 E2F5 EFNA1 EFNA5 EGR1 EHD1 EIF2B5 EIF4E EIF5 ELF1 ELF3 ELF4 ELL2 EPAS1 EPHA2 EPHA4 ERF ERGIC3 FAM53C FBXO38 FBXO9 FHL1 FNBP4 FNDC3B FOS FOSB FOSL1 FOSL2 FOXJ3 FOXK2 FOXM1 FSTL3 GAD1 GADD45A GAS2L1 GEM GINS1 GLUL GRB7 GRHL2 GTF2A2 GTF2H1 GTF3A GTF3C4 H1-10 H2AC8 H2AX H2BC15 H3-3B H4C2 HBEGF HERPUD1 HES1 HEXIM1 HIC2 HIVEP1 HRAS HSF2 HSP90AB1 HSPA1L HYAL2 ID2 ID3 ID4 IER2 IER5 IFIT5 IFRD1 IGFBP3 IL11 IL15RA IL6 ILF3 ING3 INHBB INTS6 IRS2 ITPR1 JMJD1C JRK JUN JUNB JUND KCNK1 KHDC4 KIF18A KLF10 KLF5 KLF6 KLF9 KLHL2 KMT5B KPNA5 LDLR LGALS8 LIMA1 LRP8 LYPLA2 LZTFL1 MAFF MAFG MAP1LC3B MAP2K4 MAP3K1 MAP3K14 MARCKSL1 MARK3 MEF2A MITF MKLN1 MKRN1 MNAT1 MORC3 MTCL1 MTERF1 MTF1 MTMR11 MXD1 MYB MYBL1 MYBL2 MYD88 NAB2 NAMPT NBN NCBP2 NCOA3 NECAP1 NEDD9 NEMF NEU1 NF1 NFIB NFIC NFIL3 NFKBIA NFKBIB NFYA NHLH2 NIPSNAP1 NLE1 NMI NOC3L NOL7 NONO NR1D1 NR4A1 NR4A2 NR4A3 NRBF2 NRIP1 NUP58 NUP98 OGFR OTUD3 OTUD4 OXSR1 PAWR PCK2 PDGFA PELI1 PER1 PEX13 PGS1 PHF1 PIAS1 PIK3R1 PIK3R3 PIR PITPNB PITX2 PLAU PLAUR PLIN2 PLK2 PLPP1 PLSCR1 PMAIP1 PNRC1 POLR2C POP7 POU2F1 PPAT PPIG PPM1A PPM1D PPP1R12A PPP1R13B PPP1R15A PPP2R1A PRKAA1 PRKRIP1 PRNP PRPF38B PSMD8 PSPC1 PTGES PTPN2 PTPRE RAB11FIP2 RAB21 RAB3GAP1 RAB5A RAB5C RABGGTB RAD1 RBM15 RBM15B RBM39 RBM5 RCHY1 REL RELA RERE RGS3 RIC8B RIPK2 RLF RNF111 RNF6 RNF7 RRAS2 RRS1 RUNX1 RYBP SCYL3 SDC4 SDCBP SEC24A SEC61G SEMA4C SERPINB1 SERPINB5 SERPINE1 SETDB1 SFN SFPQ SH3BP2 SHOC2 SHOX2 SLC20A1 SLC25A16 SLC25A37 SLC38A2 SLC3A2 SLC7A5 SLC9A1 SLCO4A1 SMAD7 SMCHD1 SMNDC1 SMTN SNRK SNRPE SNX5 SOX15 SP1 SPRY4 SREK1 SRF SRRM2 SRSF10 STAT1 STAT3 STAT6 STC2 STK17B STK4 STX3 SUPT20H SURF1 TADA2A TAF1C TAF2 TAF5 TAF5L TAP1 TBC1D31 TBC1D9 TCEA2 TCEAL1 TCF12 TCF7L2 TDRD7 TFAM TFAP2C TFAP4 TFE3 TGDS TGFB2 TGFBI THBD THUMPD1 THUMPD2 TIA1 TIAL1 TIPARP TLK2 TM2D1 TMCC1 TNFAIP3 TNFRSF12A TNIP1 TNRC6B TOP1 TPP1 TRIM21 TRIO TSC22D1 TSC22D2 TTF1 TUFT1 TUSC2 TXNL4A TXNRD1 UAP1 UBE2H UBE2M UBTF UGCG UPP1 USP1 USP9X VCL WAC WEE1 YTHDC1 YY1AP1 ZBTB14 ZBTB43 ZBTB5 ZC3HAV1 ZCCHC8 ZFAND5 ZFP36 ZFX ZKSCAN8 ZNF107 ZNF136 ZNF14 ZNF189 ZNF195 ZNF205 ZNF22 ZNF227 ZNF23 ZNF232 ZNF239 ZNF263 ZNF267 ZNF281 ZNF282 ZNF292 ZNF35 ZNF432 ZNF44 ZNF45 ZNF451 ZNF76 ZSCAN16 ZSCAN26

Column: ncomms15932-s3.xlsx-Sheet1-Unnamed_5
Caption: Supplementary Data 2
Genes (354): ABL1 ACVR1 ACVR2A ADNP ADORA2B AKAP9 AMD1 ANKMY2 ANKRD17 ANKS1A APPBP2 ARF6 ARHGAP29 ARHGEF2 ARHGEF7 ARID3A ARID5B ARIH1 ASXL1 ATF2 ATP2C1 ATP6V1B2 AURKA BACH1 BAG2 BARD1 BAZ1A BAZ2B BCAR3 BIRC2 BLCAP BLM BMPR1A BRD8 BTAF1 C2CD5 CAMSAP2 CASK CASP8 CBLB CCNA2 CCSER2 CCT4 CDC6 CDH2 CDK14 CENPA CENPC CENPE CENPF CEP135 CEP350 CEP55 CHD1 CHSY1 CKAP5 CNOT2 COIL CORO1C CPT1A CREBBP CRK CRKL CRLF3 CTCF CTDSP2 CTNND1 CUL1 CUL2 DCUN1D4 DDX10 DHX15 DICER1 DMTF1 DNAJA2 DNMBP DOP1A DTL DYRK1A DYRK2 E2F5 EFNB2 EGFR ELF1 ELF4 EMP1 ENOSF1 FADD FAF1 FBXL7 FBXO46 FCHSD2 FNBP1L FNDC3A FNTA FOXK2 FRYL FUT8 FZD1 FZD2 G6PD GAPVD1 GATA2 GBE1 GCC2 GCLC GCNT1 GIPC1 GNE GNL2 GTF2E1 GTF2F2 GTF2H1 GULP1 HERPUD1 HIVEP1 HMGB2 HMGCR HNRNPDL HS3ST3B1 HSPA8 HSPH1 ICE1 IDI1 IFRD1 IGF1R IL4R IL7R INPP5F INSIG2 IRS1 ITPRID2 ITSN1 ITSN2 JMJD1C KBTBD2 KEAP1 KIAA0232 KIF11 KIF14 KIF23 KIF2A KIF5C KIFBP KLHL9 LARP4 LHFPL2 LPP LRIG1 LRP6 LRRC42 MAGEF1 MAP1B MAP2K1 MAP3K4 MAP3K5 MAPK6 MAT2A MEGF9 MEIS1 MEIS2 MELK MGLL MLH3 MLX MNAT1 MORC3 MPHOSPH6 MPHOSPH9 MRFAP1L1 MRPL15 MTM1 MTMR3 MTMR4 MTREX MTX2 MYCBP2 MYO10 N4BP1 NAP1L1 NASP NCK1 NCOA3 NCOA6 NET1 NFE2L2 NIPBL NIPSNAP2 NOC3L NPAT NPEPPS NR2F2 NRG1 NTF3 NUP153 NUP98 ORC2 OSBP PAFAH1B1 PANX1 PAPPA PARP1 PCCA PCNA PCNT PDCD10 PDE4B PDGFB PER2 PEX1 PEX14 PGRMC2 PHC2 PHF21A PHF3 PIK3C3 PIP4K2B PITPNB PKD2 PLK4 PMM2 PMP22 POGZ POLD3 POLE2 PPM1B PPP1CC PPP2R2A PPRC1 PRRC2C PSMC2 PSMD12 PSMD14 PTK2 PTPN3 PTPRK PUM2 R3HDM1 R3HDM2 RAB11A RAB5A RABGAP1 RABGGTB RAD51C RAD54B RANBP2 RARS1 RASA1 RBM15B RBM25 RBM39 RBM5 RCOR1 REV3L RFTN1 RIF1 RNF14 RNGTT RPP14 RRS1 RSBN1 RUNX1 SACS SCAF8 SEC24B SERTAD2 SHOC2 SIRT1 SLBP SLC25A12 SLC25A17 SLC4A1AP SLK SMAD3 SMAD4 SMC4 SMURF2 SOCS6 SON SOS1 SPOP SRGAP2 SRPK2 SRSF3 SRSF4 SRSF9 STAM STARD13 STK3 STK38 STX3 STXBP3 SUPT20H SUPV3L1 SUZ12 TAF5L TARDBP TBC1D8 TBK1 TCERG1 TCF12 TFAP2C THUMPD1 TIAM1 TLK2 TMCC1 TMEM131L TNFAIP8 TNFRSF1A TOP2A TOPBP1 TPST1 TRAM2 TRAPPC8 TRIM2 TRIM32 TRIM33 TRIM37 TRIP4 TUBGCP3 TXNRD1 U2SURP UBE2G1 UBE2N UBN1 UBR2 USP1 USP10 USP12 USP22 USP3 USP6 USP6NL USP8 UTP18 WAPL WDHD1 WDR7 WEE1 WWP1 XBP1 XPO1 XRCC5 ZBED4 ZBTB24 ZFAND5 ZFP36L2 ZNF146 ZNF281 ZNF292 ZNF318 ZNF451 ZNF638 ZZZ3

Column: ncomms15932-s3.xlsx-Sheet1-Unnamed_6
Caption: Supplementary Data 2
Genes (100): AHSA1 APEX1 ATAD2 ATP6V0A1 ATP6V1G1 BAG2 BLM BRCA1 CCNB1 CCND1 CCNE1 CCNE2 CCNH CDC25A CDC45 CDC7 CDCA4 CDK4 CDK7 CDKN2C CEBPG CHAF1A CHEK1 DDB2 DDX11 DNAJA1 DNAJB6 DNTTIP2 E2F1 EED EXO1 EZH2 FANCL FEN1 FLAD1 GTF3C3 HDAC2 HDAC6 HSPA4L IL10RA INTS6 KCNK1 MAFG MAZ MCM10 MCM2 MCM3 MCM4 MCM5 MCM6 MCM7 ME1 MLLT11 MNAT1 MSH2 MSH6 NASP NFKBIA PA2G4 PCNA PIK3R1 PKMYT1 PLIN2 PLOD1 PMS1 POLD1 POLD2 POLE2 PPIH PRIM1 PRNP PSMD11 PTTG1 RAB27A RAD51 RAD51C RBM5 RECQL4 RELA RFC2 RFC4 RFC5 RMI1 SERPINH1 SLBP SOD1 TFDP1 TFE3 TMEM106C TMEM97 TPP1 TRIP13 TYMS UBE2B UMPS UNG USP1 VRK1 XRCC5 ZFAND5

Column: ncomms15932-s3.xlsx-Sheet1-Unnamed_7
Caption: Supplementary Data 2
Genes (247): ADNP ADORA2B AHDC1 AKAP10 AMD1 AMOTL2 ANKRD46 ARHGEF7 ARID4B ARID5B ARIH1 ASB1 ASNS AURKA BACH1 BAG5 BAZ2B BCL10 BCL7A BDKRB2 BICD1 BIRC2 BLCAP BRD1 BRD8 BRWD1 BTN2A1 CASP8 CCN1 CCNL1 CCNT2 CDC42EP2 CDK7 CDKN1B CEBPB CEBPG CENPA CENPC CEP68 CEP76 CHAC1 CHD1 CHD9 CITED2 CLK1 CLK4 CNOT2 COIL CRKL CSTF1 CSTF2T CTCF DCLRE1C DDIT4 DMTF1 DNMBP DUSP4 DUSP8 DYRK1A DYRK2 E2F3 EIF5 EPM2AIP1 ERCC5 ERF ETFB ETS2 FADD FAM53C FBXL5 FBXO38 FEM1C FNBP4 FOXJ3 FRMPD4 FZD2 GAS1 GATA3 GCNT1 GNRH1 GTF2E1 HMGB2 HMGCR HSPB3 HSPB6 ID2 IER2 IFRD1 IL4R ING3 INTS6 IRS1 ITPKB JCAD JMJD1C JUN JUNB KAT6A KBTBD2 KHDC4 KIF18A KIF2A KIN KLF10 KLF5 KLF6 KLF7 KLHL9 KMT5B MAFF MARK3 MAST4 MEIS1 MGMT MORC3 MTF2 MYC MYO10 N4BP1 NCK1 NCOA3 NEDD9 NEMF NFIL3 NFKBIA NFKBIE NGDN NOC3L NR2F2 NRBF2 NTF3 NUP153 OLFM4 OSR2 PELI1 PGRMC2 PGS1 PHC2 PHF3 PIK3R4 PIM1 PIWIL1 PNRC2 POGZ POLR3F PPP1R12A PPWD1 PRKRIP1 PRPF3 PRPF38B PRR3 PSPC1 PTGS2 PTN RABGGTB RANBP6 RBBP6 RBM15 RBM39 RBM4B RBM5 RCHY1 REV3L RIC8B RIPK2 RLF RND3 RNF111 RNF113A RPP38 RRS1 RYBP SACS SCAF8 SCHIP1 SCYL3 SEC31A SETDB1 SHOC2 SIAH1 SIAH2 SIX1 SKIC2 SLC25A44 SLK SMAD3 SNAI2 SOCS2 SOX4 SPOP SREK1 STARD13 STC2 SUPT20H TBC1D31 TBK1 TCF21 TCF7L2 TENT4A THUMPD2 TIPARP TLK2 TNFAIP8 TNFRSF1A TNFRSF9 TRAF4 TRAM2 TSC22D1 TSPYL5 TUFT1 TUT7 UMPS VPS13D WAC WEE1 WSB1 YTHDC1 YY1AP1 ZBTB24 ZBTB35 ZCCHC10 ZCCHC8 ZNF107 ZNF136 ZNF14 ZNF146 ZNF148 ZNF165 ZNF180 ZNF195 ZNF217 ZNF227 ZNF23 ZNF267 ZNF274 ZNF292 ZNF3 ZNF331 ZNF35 ZNF432 ZNF44 ZNF45 ZNF451 ZNF629 ZSCAN16 ZSCAN26 ZZZ3

Column: ncomms15932-s3.xlsx-Sheet1-Unnamed_8
Caption: Supplementary Data 2
Genes (135): ABCF2 AHR AKT1 ALAD ANGPTL4 ASAH1 BAIAP2 BCL6 BCR BRAF BRCA2 BTG2 CBFA2T3 CCL5 CCN2 CD55 CD59 CDC45 CDKN2C CEBPB CLDN4 CPEB3 CREM CRKL CSE1L CSTF2 CTH CXCL8 CYP1B1 DAG1 DDIT3 DNAJB9 DUSP1 DUSP4 EGR1 EGR2 EGR3 EGR4 EIF1AX ELF3 ETS2 F11R FBP2 FGF18 FGFR3 FHL2 FOS FOSB FOSL1 FOSL2 FSCN1 FST FTSJ3 GADD45A GAL GATD3 GEM GINS2 GLA GLRX GRB7 GTF2B H3C2 H3C8 HBEGF HDAC5 HES1 HMGCR ID3 IER2 IER3 IRF7 ISG20 ITPR1 JUN JUNB JUND KLF10 KLF2 KLF4 KRT17 LIF LITAF MAFG MANF MAP1B MAPK9 MCMBP MRPS18B MVD MYD88 NFKB2 NFKBIA NR1D1 NR4A1 NR4A2 NR4A3 OASL PCNA PES1 PIK3R1 PLAU PMAIP1 POP4 PPAN PPARA PRNP RANBP1 RDH11 RELB RGS2 RRAD RUNX1 RXRA SAC3D1 SF3A3 SHC1 SLC12A7 SLC39A14 SLC3A2 SLC9A1 SNAI1 SPIDR SRF STAT3 SULF1 SYK TCIM TIMP3 TNFAIP3 TOMM20 TRAP1 TSC22D1 TSFM TXNIP

Column: ncomms15932-s3.xlsx-Sheet1-Unnamed_9
Caption: Supplementary Data 2
Genes (99): AAMP ACAA1 ADM AKR7A2 ALDOA B2M BSG BTG1 CACNA1G CCN2 CD44 CD8B CD9 CDKN1A CEBPB CGREF1 CITED2 CLTB CLU CSRP1 CTSV DUSP1 ECHS1 EIF4E ERCC1 ERCC2 FOS FOSB FTSJ1 FURIN FUT1 GABARAPL1 GADD45A GEM GET3 GPS2 GRN GUK1 HADHB HBEGF ID2 IFI30 IGFBP2 IGFBP3 IL18RAP ITM2B JUNB KCNA1 KLF4 KRT17 KRT7 LAMA4 LCN2 LITAF MANF MAP1LC3B MBOAT7 MCMBP MDK MMP1 MPV17 NEU1 NFKB2 NR4A1 NR4A2 OPTN PHLDA2 PSAP PTGES2 RELA RHOB RIDA RNASET2 RPS27L RPS4Y1 RPS6KB2 RREB1 S100P SCD SCG5 SERPINB2 SERPINE1 SH3BGRL3 SIPA1 SNAI1 SOX15 SURF1 TF TGFBI TGM2 TIMP2 TNFAIP3 TNFSF9 TPP1 TSPYL2 ULBP2 WDR12 YKT6 ZFP36

Column: ncomms15932-s3.xlsx-Sheet1-Unnamed_10
Caption: Supplementary Data 2
Genes (76): ACKR3 ACTG1 ADM ADORA2B ATP1B1 BAG3 BASP1 BIK BNIP3 CCN1 CCN2 CD83 CDH2 CDKN1A CST6 CTSE CXCL1 CXCL2 CXCL6 CXCL8 DKK1 DUSP14 EFEMP1 EPHA2 FGF2 FHL2 FLRT2 GADD45A GLIPR1 GPRC5A HDAC9 ID2 IFNG IFRD1 IGF2 IGF2BP3 IGFBP3 IL18 IL7R INPP4B KRT7 LAMA5 LAMB3 LIMA1 LIPG MAP2K3 MAPK9 MLLT11 MT2A NCF2 NFKBIA NMT2 PDGFB PHC2 PHLDA1 PLA2G4A PLAT PLAU PLK2 PLOD2 PTGS2 PTX3 SERPINE1 SLC2A1 SMAD3 SMURF2 STC2 TACSTD2 TEK TGFB2 TGM2 TMEM47 TNFAIP3 TSG101 TUFT1 UAP1

Column: ncomms15932-s3.xlsx-Sheet1-Unnamed_11
Caption: Supplementary Data 2
Genes (60): ADM ADORA2B AGTR1 ASNS BACH1 BBC3 BCL6 CAB39 CLK1 CNN1 CRY1 DAAM1 DIXDC1 DMTF1 DUSP1 ELF1 ENC1 FBXO38 FEM1C GLUL INTS6 JMJD1C JUN KLF6 LIMK2 MAFF MEF2A NAT1 NCOA3 NEDD9 NFIL3 PCDH9 PER1 PLIN2 PLPP1 PMAIP1 PPP1R15A PSPC1 PTPRE RAC2 RBM15 RLF RYBP SCYL3 SEC24A SEC31A SFPQ SREK1 TBCC TNFAIP3 TNFRSF9 TPM2 TSC22D3 TUT7 TXNIP USP12 ZNF107 ZNF267 ZNF3 ZNF432

Column: ncomms15932-s3.xlsx-Sheet1-Unnamed_12
Caption: Supplementary Data 2
Genes (78): ASF1B BARD1 BLM BRCA1 CCNE1 CCNE2 CDC20 CDC45 CDC7 CDK2 CHAF1A DCK DDX11 DDX23 DTL DTYMK E2F8 EZH2 FEN1 FLAD1 FOXM1 GMNN HELLS ILF2 KIF11 KIF20A KIF4A MAD2L1 MCM10 MCM2 MCM3 MCM4 MCM5 MCM6 MCM7 MKI67 MRPS12 MSH2 MYBL2 NASP NEK4 ORC1 ORC6 PCNA POLA1 POLD2 POLD3 POLE POLE2 POLG PRC1 PRIM1 PRPS1 RACGAP1 RAD51 RAD51AP1 RAD51C RFC1 RFC2 RFC3 RFC4 RFC5 RPA1 RRM2 SLBP SLC29A1 SMC2 SNRPD1 TFAM TFDP1 TOPBP1 TRIP13 TSFM TYMS UCHL5 UNG USP1 ZWINT

Column: ncomms15932-s3.xlsx-Sheet1-Unnamed_14
Caption: Supplementary Data 2
Genes (29): AARS1 ASNS ASS1 CARS1 CEBPB CEBPG EIF4EBP1 EPRS1 FYN HARS1 HAX1 IARS1 ITGB3BP LAPTM5 LARS2 MAP1LC3B MTHFD2 NARS1 PCK2 PHGDH PSPH SLC1A4 SLC1A5 TARS1 TRIB3 VLDLR WARS1 XPOT YARS1

Column: ncomms15932-s3.xlsx-Sheet1-Unnamed_15
Caption: Supplementary Data 2
Genes (38): ADAM8 ARID5B BCL3 BIRC3 BTG2 CD83 CEBPB CFLAR CXCL2 CXCL3 CXCL8 ETS2 GADD45A HIVEP1 ICAM1 IER3 IKBKE IL1B IL7R JUN JUNB KRT14 NFKB1 NFKB2 NFKBIA NFKBIE PDGFA PLXNB2 PTX3 RELB RGS16 RXRA SDC4 SUOX TAP1 TNFAIP2 TNFAIP3 TNIP1
